Source: Rummagene, which extracts columns of genes from supplementary tables. Genes are given as human symbols even where the study used another organism, and not in the table's order.

Genes (50): EZH2, LRP12, ARG2, GPX2, TRIM59, GBP5, SGO1, SPP1, H4C4, CYP1B1, NCAPG2, VCAN, COCH, ITGA6, MALL, CGREF1, WNK3, KPNA2, SNX22, ALPK3, GPC3, GORAB, PSPH, SERPINE2, RBL1, SCML2, ORC6, DAPK2, TPX2, MAPT, GNAL, SHISA4, RNASEH2A, ARHGAP11A, S100A10, CDKN2C, ACBD6, EPHA1, APOL3, MMS22L, NDRG1, CYP3A7, LMNB1, RFX5, RAD54B, SCARA3, UBE2S, SYNGAP1, ZWINT, TMEM106C
Column: 41388_2026_3937_MOESM1_ESM.docx-0-Unnamed_1

Genes (46): HSF1, CLP1, ZC3H3, PAF1, CDK9, SYMPK, MTPAP, APP, PNPT1, CPEB1, PABPC1, TENT4B, SCAF8, CPSF3, SSU72, GRSF1, ZC3H14, AHCYL1, FIP1L1, WDR33, CPSF2, SNRPA, CPEB3, PCF11, LEO1, CPSF7, PABPC1L, NELFE, CDC73, NUDT21, PAPOLB, RNF40, VIRMA, CPSF1, TUT1, CTR9, RNF20, CCNT1, SUPT5H, CSTF3, NCBP2, CSTF2, PAPOLG, CPSF6, PAPOLA, NCBP1
Column: 41388_2026_3937_MOESM1_ESM.docx-1-Gene

Paper: PMC13597302
